Paper: PMC9404763
Gene lists read by software from the paper's tables and supplementary files (Rummagene). Names were converted to human gene symbols, whatever the organism studied; row order is not kept.

Column: antioxidants-11-01544.nxml--Target_Genes
Genes (9): PPIA GSR GCLC SLC7A11 GPX4 TXNRD1 CHAC1 GSS SLC25A11
